Paper: PMC11063242 (part 1 of 2)
Gene lists read by software from the paper's tables and supplementary files (Rummagene). Names were converted to human gene symbols, whatever the organism studied; row order is not kept.

Column: Image_1.pdf-0-PRDX1
Genes (11): GPX1 GPX2 PRDX3 PRDX4 PRDX5 PRDX6 SESN1 SESN2 SESN3 SOD1 SOD2

Column: Table_1.xlsx-Supplementary_Table_1_DEG-UP_C1
Genes (172): A2M ABCA13 ABCA7 ABCB6 ACVRL1 ADAMTS19 ADCY9 ADGRL4 ADRB1 AKAP6 AKR1B10 AKR1B15 AKR1C1 AKR1C2 AKR1C3 ALDH1A1 ALDH3A1 ALDH3A2 ALKBH5 AMBP ANGPT2 AOC1 AQP4 ARHGEF37 ARSF ATG16L1 BCL9 BOC C1R C1S CA8 CACNA1D CACNA1H CALCRL CAPS CASKIN1 CBLN2 CFTR COL14A1 CP CRB2 CROT CTNNA2 CTXND1 CUBN CUEDC1 CYP19A1 CYP2S1 CYP4F11 DGKD DGKQ DYNLL2 ECM2 EFCC1 EFHD1 EPCIP EPHB3 EPHX1 ERICH3 FAM20C FBXW10 FBXW10B FGFRL1 FREM2 FRZB FTO G6PD GABRA2 GABRG3 GALNT17 GCC1 GCLC GFAP GLDN GRIA4 GRIK3 GSX2 HERC3 HS6ST1 ICOSLG IFITM10 IGF1 IGFBP5 IGSF10 ITGA8 ITGA9 JAKMIP3 KANK1 KLRD1 LAMB4 LAMC3 LBP LEFTY2 MAOB MAP3K4 MAPRE3 MASP1 MINK1 MMRN1 MRO MTTP MYLK NFE2L2 NFIX NOS2 NQO1 NSG1 NTRK2 NUDT4 NWD1 OMD PANX2 PCARE PCDH18 PCDH20 PDE5A PDGFD PER2 PFKL PI15 PIK3R1 PLCD3 PLCH1 PLEKHB1 PLPP1 PMP22 PVRIG RASL11A RGMA ROM1 RPRM RSPO2 S1PR3 SAT1 SCHIP1 SCN3A SCRG1 SEC31B SEPTIN4 SERINC5 SFRP2 SFXN5 SH3BP2 SHROOM1 SLC2A12 SLC47A1 SLC47A2 SLC7A11 SLCO1C1 SOD3 SP9 SPAAR SPARCL1 SPINK5 SPOCK2 SPON2 SUSD2 TACR1 TBXAS1 TCN1 TKT TMEM175 TNS3 TRIM16 TRPA1 TSPAN11 UGT1A1 UGT1A10 UGT1A8 UNC5C VEGFD ZNF366

Column: Table_1.xlsx-Supplementary_Table_1_DEG-DN_C1
Genes (408): ABCC9 ABI3 ACP7 ACTR3C ADA ADAM33 ADAMTS6 ADAMTSL2 ADCY4 ADCY8 ADGRF1 AGO2 ALDH1L1 AMZ1 ANKRD31 AP1M2 APBB1IP APOE ARHGEF16 ASTN1 ATF7IP2 ATP13A3 ATP1A2 ATP6V1D ATP8B1 B3GALT2 B3GNT8 BCAS1 BCL2A1 BCL7A BEST3 BMI1 BNC1 C19orf33 C2CD4A C6orf132 C8orf88 CABP7 CACNA2D4 CALN1 CAMK1G CARD11 CCBE1 CCDC198 CCL20 CCL3 CCL7 CCN5 CCNB3 CCND2 CCNG1 CD22 CD248 CD36 CD74 CDC123 CDH19 CDYL2 CHN2 CHRNA7 CLEC11A CNGA1 CNTN1 COL15A1 COL6A6 COMMD3 COXFA4L3 CPNE8 CPVL CPXM1 CPXM2 CREM CRIP1 CSDC2 CSF2RA CSTA CTSK CTSV CUL2 CXCL1 CXCR5 CYBA DAW1 DCAF4 DCAF8L2 DCDC2 DKK2 DMKN DNAAF2 DNAH14 DOC2B DRC11 DRGX DSCAM DUSP5 DYRK2 EBF2 EBF3 EBI3 EDA EDN2 EGFLAM EIF2S1 EIF3E EIF3M ELOVL2 EPGN EPHB6 ERBB3 ERH ESM1 ESRP1 ETV4 FABP3 FBN2 FES FHAD1 FJX1 FKBP3 FOXA3 FRG2 FRMD4A FXYD3 GABRB2 GABRG2 GAGE12F GAGE2A GAL3ST3 GALNT14 GALNT16 GCSAML GDF6 GIPC3 GLMN GPHN GPR141 GPR4 GPR87 GRB7 GRIN2D GRM6 GSG1 GSTO1 GTPBP4 GXYLT1 HBE1 HBEGF HCAR1 HCN4 HCST HENMT1 HHEX HHIP HIF3A HMCN2 ICAM2 IFTAP IGF2BP1 IL18R1 IL1A IL1RN IL36RN INAVA INHBE ITIH3 ITIH6 JPH4 KBTBD8 KCNMB1 KCNS1 KCTD16 KIF18A KISS1 KLF14 KRT17 KRT18 KRT222 KRT34 KRT8 KRT81 LAMA2 LAMC2 LDLRAD3 LGR6 LIMS4 LIN28B LPIN3 LRRC3 LRRC61 LRRN4 MAG MAGEA1 MAGEA10 MAGEA9B MAMLD1 MAP3K15 MAP3K7CL MARS1 MB21D2 MBP MCHR1 MCTP1 MED6 MEOX1 MIS18BP1 MISP MISP3 MMP8 MMP9 MPZ MSLN MTPAP MYC MYCT1 MYH2 MYL4 NALF2 NAT16 NCAM2 NCF2 NCF4 NCOA3 NDC1 NECAB1 NEDD4L NEK7 NFATC2 NGF NIPAL1 NLRP10 NLRP14 NLRP3 NOG NPFFR2 NPPB NPTX2 NRG3 NRROS NSUN6 NTSR1 NUDCD1 NUDT13 NUDT5 NUMB NXF2 OLAH OLFML1 OPN4 OPRD1 OR10A3 OR2M4 OR2T8 OR51B5 OSR2 OTUB2 OVCH2 OXTR PABPC5 PADI2 PAGE1 PALM2AKAP2 PAQR9 PCDHA10 PCDHGB6 PCNX4 PCOLCE2 PDE1B PDE2A PDE3B PDGFA PDSS1 PEAR1 PECAM1 PEG3 PGCKA1 PGR PHETA2 PHYHD1 PI3 PLAC1 PLAG1 PLCH2 PLCZ1 PLEK2 PLN POF1B POU2F2 PPARG PPP4R3C PRAME PRND PROM2 PRSS3 PTBP2 PTGES PTPN22 PTPRO PWWP3B PYROXD1 QPCT RAB3B RAD18 RAD51B RANBP17 RAP1GAP2 RBFOX1 RERGL RFPL4A RNF144B RNF207 RPL6 RPP25 RRAD RRAS2 RTBDN RTRAF RUNX3 SACK1B SAMD12 SAMD3 SBK2 SBSN SCN5A SEC14L6 SERPINA9 SERPINB2 SERPINB7 SERPINF1 SH2D5 SHANK1 SHH SIGIRR SINHCAF SLAMF7 SLC12A5 SLC35D4 SLC6A15 SLC6A17 SLC6A7 SLIRP SMOC1 SNAP25 SNX6 SORCS1 SOX10 SOX17 SOX8 SPTLC2 SPX SSR3 SSX1 STMN1 STX11 SUGCT SUN3 SUPT3H SYT3 TBX18 TEX29 TGM2 TH THSD4 THSD7B TIE1 TMC8 TMEM119 TMEM200A TMEM233 TMEM236 TMEM260 TMEM265 TMPRSS15 TNF TNFRSF11A TNFSF15 TNNC1 TRIM55 TRIP10 TRPC6 TRPM2 TRPV2 TRPV4 TUBA3C UCK2 UGCG UGT2B7 USP15 USP43 VCX VCX3A VCX3B VEPH1 VRK1 WARS2 WDR74 WNK4 WNT9B XAGE1A XAGE1B XAGE2 XIRP1 ZNF114 ZNF185 ZNF208 ZNF662 ZNF723 ZNF728 ZYG11A

Column: Table_1.xlsx-Supplementary_Table_1_DEG-UP_C2
Genes (355): AADAT ABCC9 ABCD2 ABHD5 ABHD6 ABRAXAS1 ACER3 ACP7 ACTL8 ADCY8 ADGRF1 ADK ADORA2B ADTRP AKNAD1 ALG10 ALOXE3 AMN1 APBB1IP ARC ARHGAP12 ARL14EP ARL2 ATF7IP2 ATL3 ATP5MC2 ATP5MG ATP5MK ATP5PO BCL11B BMAL2 BOLA2 C11orf68 C1orf116 C3orf38 C6orf58 C9orf43 CABP1 CADPS CAMK1G CAMK2N2 CAPRIN2 CARD11 CARMIL2 CASP4 CATSPERZ CC2D2A CCBE1 CCDC34 CCDC7 CCDC90B CCND2 CCNG1 CCR1 CD22 CD33 CD38 CDC20B CDC42EP2 CDKN3 CEP250 CETN2 CFAP68 CGB3 CHCHD1 CHORDC1 CLDN11 CLIC2 CLMB CNGA1 COA6 COL17A1 COMMD3 COQ3 COX7B COXFA4L3 CPNE7 CREM CSF3 CSMD3 CSTA CSTB CTNNAL1 CTSV CUL2 CWC15 CXCL2 CXCL3 CXCL5 CXCL8 CXCR5 CYB5R4 CYBA CYP2C9 CYTH4 DCC DDB2 DHRS7 DHRS9 DIRAS3 DMKN DNAAF3 DNER DNMBP DNTTIP1 DPH5 DPY30 DRAP1 DRGX DUSP5 DYRK4 E2F7 EBF2 EFCAB11 EMG1 EMP1 EPGN EREG ERH ESD ESM1 ETFBKMT FAM131C FAM89B FDX1 FDXACB1 FERMT1 FJX1 FKBP3 FOLR3 FOSL1 FSTL5 GAGE12F GCSAML GDAP1L1 GDPD3 GIN1 GNG10 GPR87 GPRC5A GSG1 GSTO1 GXYLT1 H4C3 HCFC1R1 HENMT1 HIKESHI HSPBAP1 IFT43 IFTAP IL1A IL1B IL1RN IL24 IL36B IL36RN INTS13 IRAK2 ITGB1BP1 ITPRIP IVL KBTBD8 KCTD16 KIF18A KLHL33 KRT222 KRT7 LAMB3 LAMC2 LMX1B LRRC74B LXN LYAR LYPLAL1 LYRM1 MAGEA10 MAPKAPK3 MCTP1 MED6 MGME1 MGST3 MIX23 MKKS MMP3 MND1 MOSMO MPP4 MREG MRPL11 MRPL15 MRPL17 MRPL22 MRPL24 MRPL40 MRPL47 MRPL48 MRPL51 MRPL54 MRPS15 MRPS18C MRPS22 MSANTD3 MT2A MTHFD2L MYCT1 MYEOV NAA20 NCAPG NDRG3 NDUFA12 NDUFA8 NDUFA9 NDUFB6 NDUFB8 NEDD4 NIT2 NLRP3 NPC2 NPTX1 NR2E3 NRP1 NUMB NUP37 ODC1 OR2M3 OR2M4 OSBP2 PADI4 PAK1 PBX3 PCDHGB4 PDE2A PERP PET117 PHPT1 PLCXD2 PLCZ1 PLN POU2F2 PPP2R2C PRDX5 PRND PROM2 PRSS3 PSAPL1 PSENEN PSMB7 PTGES PTPN22 PTX3 PUS3 PXN PYROXD1 RAB13 RAB27B RAD51B RBBP9 RERGL RESF1 RGS17 RHNO1 RIDA RND3 RNF7 ROBO4 RPL22L1 RPL24 RPL27A RPL35 RPL9 RPP21 RPS3A RPS7 S100A16 S100A2 S100A8 SACK1B SBSN SDC1 SDHD SERPINB2 SERPINB7 SFR1 SFXN4 SH2D5 SH3BGRL3 SHANK1 SHH SIGLEC15 SIGLEC9 SLA2 SLC11A1 SLC26A8 SLC35E4 SLC38A5 SLC38A6 SLC49A4 SLC6A7 SLITRK1 SMIM26 SMIM29 SNAP25 SNRPB2 SOD2 SPATA12 SPATA4 SPTLC3 SSMEM1 STEAP1 STEAP4 STN1 SULT1B1 TAFA2 TBX18 TEC TEX10 TGM2 THNSL1 THOC7 THSD4 TIMM23 TIMM8B TLX1 TM4SF19 TMEM126A TMEM126B TMEM141 TMEM158 TNFRSF10D TNFSF15 TNFSF18 TNIP3 TOP6BL TRMT10C TRMT112 TRNAU1AP TTC8 TTC9B TUBA3C TUBB4B TXN VEPH1 VIL1 VPS29 VSIG10 WASHC3 WDR89 WNT7A XIRP2 XRRA1 ZBED11 ZBTB38 ZCRB1 ZNF175 ZNF860

Column: Table_1.xlsx-Supplementary_Table_1_DEG-DN_C2
Genes (682): A2M ABCA4 ABCA6 ABCA7 ABCB5 ABLIM2 ABO ACAN ADAMTS10 ADAMTS15 ADAMTS19 ADAMTS4 ADAMTS8 ADAMTSL3 ADCY9 ADCYAP1 ADGRA2 ADGRF5 ADGRG7 ADGRL4 ADGRV1 ADRA2B AEBP1 AFF2 AGPAT1 AHDC1 AIF1L AKR1B10 AKR1C2 ALDH1A1 ALDH3A1 ALPK3 ALPP ALX4 AMOT ANGPT2 ANGPTL1 ANGPTL5 ANKRD34B ANKS1A APC2 APCDD1 APELA APOD APOL4 AQP1 AQP4 ARHGAP31 ARHGAP35 ARHGEF16 ARHGEF17 ARID5B ARL8A ARSF ARSJ ASAP3 ASB5 ASPA ASPN ASTL ATCAY ATF3 ATG9B ATP10B ATP2B3 ATXN1 B3GNT3 BARX1 BBOX1 BCAM BCAS1 BCOR BGLAP BGN BHLHA15 BICRA BMP7 BPIFB1 BRINP3 BRPF3 BTN2A2 C1QL1 C1QTNF3 C1orf198 C2orf92 C3orf80 C5orf46 C7 CA3 CA8 CABP4 CABP7 CACFD1 CACNA1H CACNA2D4 CALCRL CALD1 CAMKV CAPS CARD8 CARNS1 CASQ2 CBX4 CCDC146 CCDC8 CCDC9 CCL5 CD180 CD1D CD200 CD248 CD36 CDH1 CDH15 CDH19 CDH5 CDH8 CDSN CEACAM19 CEBPA CECR2 CEMIP CHL1 CHPF2 CHRNA1 CHST8 CIC CIMAP1B CITED1 CITED2 CLCNKB CLDN23 CLIC5 CMTM5 CNR1 CNTFR CNTN4 COL10A1 COL11A1 COL14A1 COL15A1 COL18A1 COL21A1 COL25A1 COL26A1 COL2A1 COL4A3 COL4A4 COMP COX7A1 CP CPA6 CPNE5 CPXM1 CPXM2 CRB2 CREBBP CRISPLD1 CRISPLD2 CRTAC1 CRTC1 CTNNA2 CTNNA3 CUBN CXCL10 CXCL11 CXCL14 CYP2C8 DACT3 DCHS2 DCT DCX DDX60 DEF6 DIRAS2 DISP2 DLK2 DLX5 DMPK DMWD DRC11 DUSP2 ECM2 EDARADD EDIL3 EDNRB EFHD1 EGFL8 EGR1 ELF3 ELN EMID1 EMX1 ENAH ENPEP EPCIP EPHB4 EPHB6 EPHX1 ERBB3 ERG ESRP1 ETNPPL ETV7 EVPL EXTL1 F13A1 F2RL3 FABP1 FAM107A FAM110C FAM135B FAM181B FAM20A FAM53B FBLL1 FBXL18 FCGBP FCRL5 FGF21 FGF22 FGF7 FGF9 FGFR2 FILIP1 FKBP9 FLG FLRT1 FMOD FNDC1 FOLR1 FOS FOSB FOXD3 FOXE1 FRMD4B FRRS1L FRZB FTO GABRB3 GALNT17 GAS7 GBP4 GBP6 GCNT2 GFAP GJB1 GLB1L3 GLDN GMFG GPC3 GPM6B GPR146 GPR183 GPR55 GPRIN2 GPT GPX3 GRAMD2A GRIK3 GSE1 GSTA1 GTF2I GTF2IRD2 GTF2IRD2B HAPLN3 HCK HDAC5 HEATR5A HEXD HGD HRCT1 HRH2 HS6ST1 HSH2D HSPA2 HTR1F HUNK HYDIN ID4 IFI27 IFI44L IFI6 IFIT3 IFITM1 IGF2 IGFBP2 IGFBP5 IGFBPL1 IGSF11 IKZF1 IL17B IL2RB ILDR2 INAFM1 INHBB INMT INTS1 IQSEC3 IRF6 ISG15 ISL2 ITGA11 ITGA8 ITGA9 ITIH5 ITIH6 ITM2C IZUMO4 JAG2 JMJD8 JUNB KANK4 KCNAB2 KCND3 KCNH2 KCNH7 KCNIP1 KCNMB1 KDM6B KEL KL KLC3 KLF15 KLHL30 KMT2C KRT17 LAMB1 LAMB4 LAMC3 LAPTM5 LARGE2 LATS2 LCN2 LCP2 LEFTY2 LGALS9 LGALS9B LGR5 LGR6 LHFPL6 LKAAEAR1 LMOD1 LMTK1 LOC102723475 LPAR3 LRP2 LRRC14B LRRC4B LRRC56 MAGEA4 MAL MAML2 MAOB MAP2K6 MAP7D2 MAPK4 MBOAT1 MBP MEGF8 MEX3B MFGE8 MGP MGRN1 MIB2 MLC1 MLIP MMP23B MMRN1 MOG MOV10L1 MPZ MSLN MSTN MTTP MUC5AC MUC5B MX1 MX2 MXRA5 MYBPHL MYCN MYH10 MYH11 MYLIP MYLK4 MYRF NEDD9 NEO1 NFIX NGFR NOL4 NOTUM NOX5 NPNT NPPB NR4A1 NRK NTRK1 NTRK2 NUGGC NWD1 NYAP2 OAS1 OAS2 OAS3 OASL ODAPH OLFM2 OLFML3 OMD OPRD1 OR2A7 P2RX7 P2RY2 PACSIN1 PAGE2 PALLD PARP10 PARP12 PARP14 PAX7 PCARE PCDH18 PCDH8 PCDHB4 PCDHGA10 PCDHGA11 PCP4L1 PCSK2 PDE6B PDIA4 PDLIM3 PDZD2 PDZK1IP1 PEAK1 PELI1 PFKL PGM5 PGR PHLDB3 PHYKPL PI15 PIEZO2 PIGS PIK3R1 PIP5K1B PKD1 PKD1L1 PKDCC PLA1A PLCH1 PLCH2 PLD5 PLEKHA4 PLEKHA7 PLEKHB1 PLEKHG4B PLEKHH3 PLEKHS1 PLOD1 PLXNC1 PMP2 PMP22 PNMA8A PNMA8B POLR2A POLR3D POM121 POTEF POU3F4 PPP1R12B PPP1R1B PPP4R3C PRELP PRIMA1 PRKCB PRKD1 PROC PRRT4 PSD2 PSKH1 PTCH1 PTCH2 PTGER3 PTGES3L PTPRC PTPRZ1 PVRIG RAB42 RAET1L RARRES2 RASD1 RASGEF1A RASGRP1 RASGRP2 RASGRP3 RASL11B RASL12 RASSF2 RBP4 RBP7 RCN3 RCOR2 RCSD1 REC8 REPIN1 RERG RFTN2 RFX4 RGCC RGS6 RIPPLY3 RND1 RNF150 RNF39 ROPN1 ROR2 ROS1 RPE65 RPRM RSAD2 RTP4 S100B S100P SAMD5 SAMD9L SAMHD1 SCIN SCN4B SCNN1G SCRG1 SCUBE1 SCUBE3 SDC2 SDC3 SEC31B SELENOP SEMA3B SEMA3F SEMA6A SEZ6 SFRP2 SHANK2 SHF SHISA4 SHOC1 SLC12A7 SLC1A7 SLC22A3 SLC23A1 SLC25A29 SLC2A10 SLC2A14 SLC37A3 SLC38A10 SLC38A11 SLC38A3 SLC40A1 SLC47A2 SLC7A3 SLC8A3 SLITRK4 SMIM31 SMIM43 SMOC2 SNX18 SORT1 SOST SOSTDC1 SOWAHA SOX10 SOX6 SOX8 SP7 SP8 SP9 SPAG17 SPARCL1 SPDYE2 SPDYE5 SPESP1 SPINK2 SPINK5 SPON2 SPTA1 SPTBN5 ST3GAL2 ST6GAL2 STAT1 STAT3 STMND1 STRN4 STX11 SUSD2 SYK SYNPO2 SYT13 SYT2 TACR1 TAGAP TANC1 TAS1R1 TBC1D10C TBC1D16 TBXAS1 TCF21 TCN1 TEKT2 TEKT3 TET2 TFAP2B TFF1 TH THBS1 TIAM2 TKTL1 TMEM125 TMEM132E TMEM140 TMEM176A TMEM176B TMEM178A TMEM179 TMEM229B TMPRSS3 TMPRSS5 TNN TNNC1 TNRC18 TRANK1 TRIL TRIM55 TRIM62 TRIM67 TRMT9B TRPA1 TSPAN11 TSPAN7 TSPYL5 TYMP UGT1A10 UGT1A6 USP18 USP44 UTRN VAMP2 VASH2 VCAM1 VCX3A VIPR1 VIPR2 VIT VMAC VWA1 VWA5B2 VWF WDR49 WDR81 WDR86 WDR91 WFDC1 WNK2 WNT4 WNT6 WSB1 WWC2 XAF1 XIRP1 XKR4 YBX2 ZBED6 ZFHX4 ZFP36 ZFP57 ZFR2 ZMAT4 ZNF366 ZNF467 ZNF608 ZNF704 ZNF713

Column: Table_1.xlsx-Supplementary_Table_1_DEG-UP_C3
Genes (219): ABCA8 ADCYAP1 ADGRG7 AFF2 AJUBA AKAP19 ALDH1B1 ALOX15B ANKS1A APOL4 ARHGEF16 ARHGEF17 ASTL ATAD3C BCAS1 BIK BMP8B BPIFB1 C1QTNF3 C1orf198 CABP7 CACNA2D4 CALN1 CARMIL3 CCDC8 CCL5 CD248 CD36 CDH8 CDX1 CECR2 CHRFAM7A CHRNA7 CITED2 CMTM5 COL25A1 COL26A1 COL2A1 COL6A6 COMP CPA1 CPXM1 CPXM2 CRB2 CRISPLD1 CRTAC1 CSRP3 CST7 CTAGE1 CTAGE15 CTH CTNNA3 CXCR4 CYP7B1 DEF6 DGKH DISC1 DKK2 DPP6 DRC11 DUSP2 DUSP26 DYNLT5 EDARADD EGFLAM ELN EPHB6 ERBB3 ERG ESRP1 ESYT3 EXTL1 FABP1 FCRLA FERMT2 FES FGF1 FGL2 FMOD FOXA3 FOXD3 FOXJ1 FPR3 FSTL1 GAL3ST3 GALNT16 GALNT17 GCNT4 GDF6 GPR19 GREM1 HAPLN3 HCK HCN4 HNF4A HOXC12 HRH2 HSH2D HSPG2 HYDIN IGF2 IGFBPL1 IGLON5 IKZF1 IL2RB INHBB INHBE INMT ISL2 ITIH3 KCNMB1 KCTD19 KLHL30 KRT17 KRT86 LAMA2 LCN2 LFNG LHX9 LIPH LMOD1 LRP2 LRRC61 MAG MAGEA4 MAP3K15 MATN2 MEOX1 MMP8 MPZ MSLN MUC5AC MUC5B MYBPHL MYO16 MYO1G NALF2 NBPF3 NCF2 NEURL2 NFIA NGF NPNT NPPB NPR1 NUAK1 NXF2 OAS2 OLFML3 ONECUT3 OPRD1 OR2A1 OR2A7 OSR2 OVCH2 PARVG PCDHA13 PDE3B PDE6B PGR PLA2G3 PLCH2 PLEKHG3 PPM1K PPP1R1A PPP1R1B PPP4R3C PRAME PRRT4 PTGES3L PTPN7 PTPRC RARRES2 RASGRF2 RASGRP2 RBP7 RCN3 RCOR2 RCSD1 RNF144B SBK2 SERPINB3 SIDT1 SIM2 SKP2 SLAMF7 SLC1A7 SLITRK4 SOX10 SOX8 SPATA9 SPESP1 SPINK2 ST6GAL2 STMND1 STX11 SYDE2 SYK SYT2 TCF21 TEX15 TGM3 TH TIAM2 TMEM119 TMIGD2 TMPRSS3 TNNC1 TRIM55 TRMT9B TSPOAP1 TUBA3C TYMP USP44 VASH2 VCX3A WBP2NL WFDC1 WNT6

Column: Table_1.xlsx-Supplementary_Table_1_DEG-DN_C3
Genes (173): ABCA13 ABCC2 ABCG2 ACVRL1 ADCY5 ADCYAP1R1 ADIRF AGBL1 AKAP6 AKNAD1 AKR1B1 AKR1B10 AKR1B15 AKR1C1 AKR1C2 AKR1C3 ALDH3A1 ALDH3A2 ANGPTL5 ANO1 ANXA10 AOC1 APBB1IP APLN ARL14 BAG3 BLVRB CALCRL CBLN2 CCND2 CD1D CD22 CD44 CIB1 CLCA2 CLIP4 CNGA1 COLEC10 CPA6 CPNE7 CSMD3 CXCL3 CXCL6 CXCL8 CXCR5 CYTH4 DCC DCDC2C DRD2 DSP ENTPD2 EPGN EREG ESM1 FABP4 FAM20C FAT2 FBXW10 FMNL2 GABRA2 GABRB1 GABRB3 GABRQ GAGE12F GALNT9 GCNT3 GEM GPAT3 GRIA4 GRPR HES2 HMOX1 HS3ST2 IFITM10 IGF1 IL1B IL36RN ITGA2 ITGA6 ITGA9 ITPRID2 JAKMIP3 JPH3 KCNK5 KPNA7 KRT15 KYNU LAMC2 LBP LMX1B LRP1B LRRTM4 LXN MAPK8IP1 MAPT MASP1 MGST1 MMP1 MMP10 MMP13 MMP3 MSANTD3 MT1X MT2A MTTP NECAB2 NGEF NIT2 NPTX1 NR1D1 NR5A2 NSG1 OMD OSGIN1 PADI4 PCDHGA11 PCDHGB4 PI15 PLAU PLCZ1 PLN PPP2R2C PRH1 PRKCG PRND RAB27B RAET1G RASL11A RFFL RGMA RGS17 RGS5 RPRM RSPO2 S100A3 SACK1B SBSN SCN1A SCN3A SCRG1 SDC1 SEC14L2 SERPIND1 SFRP2 SH2D1B SHH SLC35E4 SLC38A5 SLC47A2 SP140 SPATA12 SPRR2D SRXN1 STN1 SUCNR1 SUSD2 TACR1 TCN1 TEF TF TKT TMEM164 TNFSF18 TNIP3 TP63 TPSG1 TRHDE TRIM47 TXN UGT1A1 UGT1A7 UGT1A8 UNC5C

Column: Table_1.xlsx-Supplementary_Table_2_WGCNA-POS_C1
Genes (1712): A1BG AASS ABAT ABCA2 ABCA3 ABCA7 ABCB6 ABCB9 ABCC3 ABHD12 ABHD4 ABI3BP ABLIM1 ABTB1 ACAP3 ACCS ACE ACKR3 ACOT11 ACP6 ACSS3 ADAM12 ADAMTS10 ADAMTS13 ADAMTS15 ADARB1 ADCY7 ADD2 ADD3 ADGRB2 ADGRG1 ADGRL1 ADORA1 ADRA1B ADRA1D AFDN AFF3 AGAP9 AGPAT4 AGR2 AGTPBP1 AHDC1 AIF1L AJM1 AK3 AKAP17A AKAP9 AKR1B1 AKR1B10 AKR1C1 AKR1C2 AKR1C3 ALDH3A2 ALDH3B1 ALDH5A1 ALG14 ALPK2 AMH AMIGO1 AMOT AMT ANK1 ANK2 ANK3 ANKLE2 ANKRD13B ANKRD52 ANKRD6 ANKRD7 ANKS1B ANO8 ANTKMT ANXA1 AOPEP AP1G2 AP1S2 AP3B2 APLP1 AQP1 AR ARF5 ARFGEF3 ARGLU1 ARHGAP33 ARHGEF10L ARHGEF17 ARHGEF26 ARHGEF3 ARHGEF37 ARHGEF4 ARHGEF6 ARID5B ARL6IP5 ARL8A ARMCX3 ARNT2 ARRDC3 ARRDC4 ARSD ARSL AS3MT ASAH1 ASAP3 ASB9 ASGR1 ASIC1 ASIC3 ASS1 ATF3 ATF6B ATG16L2 ATL1 ATOH8 ATOSA ATOSB ATP11C ATP1B1 ATP2B4 ATP6AP1 ATP6AP2 ATP6V0A1 ATP6V0E2 ATP6V1E2 ATP6V1F ATP9A ATRNL1 AUTS2 B2M B4GALNT3 B4GALNT4 B4GALT1 B4GALT5 B9D2 BAALC BAG1 BAMBI BAZ1B BBS2 BCAM BCAR1 BCL3 BCL9 BDH2 BEAN1 BEX2 BEX3 BFSP1 BHLHE40 BICD1 BIN3 BIVM BLMH BLTP3A BMF BMP1 BMPR1B BOC BPGM BRICD5 BRME1 BRSK1 BSCL2 BST1 BTBD19 BTBD3 BTG2 BTN2A2 C10orf143 C16orf86 C1QL1 C1QTNF1 C1QTNF6 C1R C1S C1orf122 C1orf226 C21orf58 C2orf81 C2orf92 C5 C5orf46 C6orf141 C6orf52 C7orf57 C8orf58 C8orf82 C9orf72 CA11 CA13 CA5B CAAP1 CAB39L CABCOCO1 CACFD1 CACNA2D1 CACNA2D3 CACNG4 CADM1 CADM4 CALCOCO1 CAMKK1 CAND2 CAP2 CAPN5 CAPS CARMIL1 CASD1 CASTOR2 CBR4 CBX2 CBX4 CBX8 CCDC102B CCDC136 CCDC14 CCDC146 CCDC149 CCDC159 CCDC188 CCDC191 CCDC200 CCDC24 CCDC40 CCDC57 CCDC74A CCDC74B CCDC78 CCDC89 CCL2 CCNL1 CCNL2 CCPG1 CCZ1 CD276 CD302 CD37 CD70 CD81 CD83 CD9 CD99 CD99L2 CDC42EP4 CDH2 CDH4 CDH6 CDK10 CDK11A CDK14 CDK19 CDK20 CDO1 CDON CDR2L CEBPB CELF2 CELSR2 CEMIP2 CEND1 CEP112 CEP126 CES2 CFAP119 CFAP263 CFAP300 CFAP410 CFAP44 CFAP69 CFAP91 CFD CFH CFI CGNL1 CHFR CHGB CHI3L1 CHI3L2 CHN1 CHPF CHPF2 CHRDL1 CHRM3 CHST1 CHST12 CHST2 CHST3 CIART CIB2 CIMAP3 CKB CLCN2 CLCN3 CLCN4 CLDN15 CLEC2B CLIP2 CLIP3 CLIP4 CLU CLYBL CMTM8 CNIH3 CNKSR3 CNPY4 CNTNAP3 CNTNAP3B COL11A1 COL18A1 COL21A1 COL4A5 COL4A6 COL5A2 COL6A1 COL6A2 COL7A1 COL8A2 COL9A2 COL9A3 COLGALT1 COLGALT2 COLQ COQ8A CORO2A CORO2B CPD CPEB1 CPEB2 CPLANE2 CPQ CRACR2B CRAT CREBBP CREG1 CRELD1 CRIP2 CRISPLD1 CRMP1 CROCC CROT CRYAB CRYL1 CSAD CSF1 CSRNP3 CST3 CTSF CTSO CTXN1 CX3CL1 CXADR CXCL14 CXCL16 CXXC5 CYB5D2 CYB5R2 CYBRD1 CYFIP2 CYP27A1 CYP2U1 CYP39A1 CYP4V2 CYREN CYRIA CYSRT1 DAB2IP DAG1 DAPK1 DAPK2 DBN1 DBNDD1 DCAF12 DCLK1 DCLK2 DDIT4L DDR1 DDR2 DECR2 DENND11 DENND2B DENND4C DEPTOR DGKD DGKQ DHRS12 DHRSX DIP2C DIPK1B DIRAS1 DIXDC1 DLG3 DLG4 DLX1 DLX2 DMD DMPK DMTF1 DMTN DNAAF11 DNAJC12 DNAJC22 DNALI1 DNASE1 DNHD1 DNM1 DNM3 DNMT3A DOCK3 DOK1 DOK3 DOK4 DOK5 DOT1L DPP7 DPYD DPYSL2 DPYSL3 DPYSL4 DRC4 DRD2 DTNA DYNC1I1 DYNC2I1 DYNLT1 DYNLT2B DYRK1B DZIP1 E2F5 EBF4 EEIG1 EFEMP1 EFHC1 EFHD1 EFNA1 EFNB2 EFNB3 EFR3B EGF EGFL7 EGFL8 EGLN3 EGR1 EHBP1 EIF4E3 EIF4EBP3 ELL2 ELMO1 ELMOD1 ELN EMC10 EME2 EML1 EMP2 EN1 EN2 ENAH ENC1 ENDOD1 ENHO ENKD1 ENPP4 EPB41L1 EPDR1 EPHA3 EPHA4 EPHX1 EPHX2 EPS8 ERO1B ERV3-1 ETFB ETNK2 EVA1B EVA1C EYA4 F8 FADS2 FAIM2 FAM110B FAM124A FAM131B FAM13C FAM149A FAM169A FAM171B FAM174A FAM184A FAM187A FAM20C FAM219A FAM221A FAM222A FAM228B FAM229A FAM241B FAM3C FAM78B FAM8A1 FANK1 FAS FASTK FAXC FAXDC2 FBF1 FBLN1 FBXL19 FBXL8 FBXO17 FBXO32 FBXO41 FBXO44 FBXW10B FCGRT FCSK FEZ1 FGF12 FGF13 FGFR2 FGFR3 FGFRL1 FHIP1A FHOD1 FIGN FKBP1B FKBP9 FLRT3 FMC1 FN3K FNDC4 FOCAD FOS FOSB FOXC1 FOXF1 FOXF2 FOXO1 FRMD5 FSBP FSD1 FURIN FUZ FZD1 GAA GAB2 GABARAPL1 GABBR1 GALNT10 GALNT11 GALNT2 GAP43 GAREM1 GARNL3 GASK1B GATM GBP2 GBP5 GCLC GEM GFPT2 GFRA1 GGA1 GGACT GGT1 GGT7 GINM1 GIPR GJA1 GKAP1 GLB1L GLDC GLI4 GLIPR2 GLIS2 GLIS3 GLMP GLRB GMPR GNAI1 GNAQ GNAZ GNB3 GNG11 GNG7 GNRH1 GOLGA8B GOLGA8N GOLGA8O GOLM1 GOLM2 GORAB GPC1 GPC2 GPC4 GPCPD1 GPD2 GPER1 GPI GPM6A GPM6B GPNMB GPR137B GPR155 GPR161 GPR162 GPRASP2 GPRC5B GPSM1 GPX3 GRAMD4 GRB10 GSAP GSDMB GSDMD GSE1 GSTA4 GSTK1 GSTM2 GSTM3 GSTM4 GTF2IRD2 GTF2IRD2B GUCY1B1 GUSB GYG2 H1-5 H2AC18 H2AC19 H2AC6 H2BC21 H3-4 H3C6 H6PD HAGHL HAS3 HAUS6 HBP1 HCN2 HDAC5 HDAC9 HEATR1 HEBP2 HECA HECW1 HES1 HES6 HEXD HEXIM2 HEY1 HHIPL2 HIP1 HIPK2 HIVEP3 HKDC1 HLCS HOGA1 HOOK2 HOXA3 HOXA6 HOXD10 HOXD11 HOXD13 HOXD3 HOXD4 HOXD9 HPCAL1 HR HRCT1 HS3ST3B1 HS6ST1 HSBP1 HSD11B1L HSF4 HSPA12A HSPB1 HSPB6 HTRA1 ICA1 ICA1L ID1 ID2 ID3 ID4 IDNK IDS IDUA IER2 IER5L IFFO2 IFI16 IFITM10 IFRD1 IFT74 IGDCC4 IGFBP2 IGFBP5 IGSF3 IGSF8 IGSF9B IKZF2 IL13RA2 IL17D IL17RD IL18 IL18BP IL1RAP IL6R ILDR2 IMMP2L INAFM1 INF2 ING4 INSIG1 IQCE IQCK IQSEC1 IQSEC2 IRF2BPL IRF5 IRS2 ISLR ISYNA1 ITGA7 ITGAE ITGAV ITGB4 ITGB8 ITGBL1 ITIH4 ITM2B ITPK1 ITPKB ITPR1 JAG1 JAKMIP2 JAKMIP3 JAM3 JMJD8 JOSD2 JUN JUNB JUND KANK1 KANK2 KANSL1L KAT2A KATNAL2 KCNAB3 KCND1 KCNE4 KCTD1 KCTD7 KCTD9 KDM6B KHDRBS3 KHK KIAA0930 KIAA1614 KIF13B KIF3C KIF5A KIF7 KIFAP3 KIFC2 KLF2 KLF9 KLHDC8B KLHDC9 KLHL13 KLHL17 KLHL21 KLHL24 KLHL29 KLHL3 KLHL9 KMT2D KRABD3 KRIT1 KSR1 KYNU LAMA5 LAMB2 LAMP2 LAT LCAT LCOR LCTL LDLRAD4 LEF1 LENG8 LEPR LGALS3BP LGALSL LIMCH1 LIMK1 LIN7B LIPG LLGL2 LMBRD1 LMF1 LMLN LMNA LMNTD2 LONRF1 LONRF2 LOXL4 LPAR6 LPL LRATD2 LRCH2 LRFN1 LRIG1 LRIG3 LRP3 LRP4 LRPAP1 LRRC14 LRRC27 LRRC37A2 LRRC37A3 LRRC49 LRRC75A LRRC75B LRRC8A LRRN3 LSAMP LTB4R LTBP3 LY96 LYNX1 LYPD1 LYPD6 LYRM9 LZTFL1 LZTS2 LZTS3 MAB21L1 MAF MAFG MAGED2 MAGEE1 MAGI2 MALT1 MAMDC2 MAMDC4 MAML2 MAN1B1 MAN1C1 MAN2A1 MAN2A2 MANSC1 MAP10 MAP1A MAP1B MAP1LC3A MAP2 MAP3K1 MAP6 MAP9 MAPK10 MAPK8IP3 MAPRE3 MARCHF1 MATCAP1 MATCAP2 MBNL2 MBNL3 MC1R MCAT MCC MDGA1 MEGF8 MEGF9 MEIS3 METRN METRNL MEX3D MFAP5 MFSD12 MFSD2A MFSD6 MGAT2 MGAT4A MGAT5 MGP MGST2 MIB2 MICAL1 MICALL2 MID1IP1 MIMS2 MINDY1 MINDY4 MITF MKRN3 MLLT11 MLLT3 MLXIP MMP15 MMP24 MMP7 MNMIP1 MORC4 MORN1 MOXD1 MPDZ MPP2 MPP3 MR1 MRC2 MRI1 MRNIP MROH8 MRPL41 MRPS6 MRTFA MSH5 MSI2 MST1 MTAP MTARC2 MTCL3 MTMR11 MTSS2 MTURN MUC1 MUC12 MVB12B MXD4 MXRA5 MXRA7 MYEF2 MYH10 MYL5 MYLIP MYO10 MYO15B MYO18A MYO1C MYO5B MYORG MZF1 MZT2A N4BP2L1 NACAD NACC2 NAIP NAPEPLD NATD1 NBEA NBEAL2 NBPF9 NDE1 NDP NDRG2 NDRG4 NEBL NEDD9 NEIL1 NEK11 NEK6 NES NEURL1B NF1 NFE2L1 NFIB NFIC NFIX NFKBIZ NGEF NHERF1 NHERF2 NHSL1 NICN1 NICOL1 NID1 NIM1K NINJ1 NISCH NKTR NLGN1 NMB NME5 NMNAT3 NMRK1 NMU NOMO3 NOS1AP NOTCH1 NOTCH3 NOTUM NOVA1 NPAS1 NPAS3 NPDC1 NPEPL1 NPIPB12 NPIPB4 NPIPB5 NQO1 NR2F1 NR4A1 NRCAM NRG2 NRP2 NT5C3B NT5DC3 NT5M NTN1 NTRK3 NUAK2 NUCB1 NUCKS1 NUDT4 NUDT4B NUFIP2 NUMBL NUP210 NXPE3 OBSL1 ODAD3 OGDHL OGFRL1 OLFML2A OPLAH ORAI2 ORAI3 OSBPL3 OSBPL6 OSBPL7 OSCP1 P3H4 P4HTM PABIR2 PABIR3 PABPC1L PAK6 PALM PALMD PAM PAN2 PAQR6 PARD3B PARD6A PATJ PAX9 PBX1 PBXIP1 PCBP4 PCDH9 PCDHAC2 PCDHB10 PCDHB14 PCDHB16 PCDHB7 PCDHB9 PCDHGB2 PCDHGB7 PCDHGC3 PCED1A PCMTD1 PCMTD2 PCSK1 PCSK1N PCSK4 PCSK5 PCSK7 PCYOX1L PCYT1B PDE1C PDE4DIP PDE9A PDIA4 PDLIM2 PDLIM3 PDP1 PDPR PDZD4 PEDS1 PEG10 PELI1 PELI2 PEX11G PFKFB3 PFKFB4 PGAP1 PGF PGM2L1 PGRMC1 PHEX PHKA1 PHLDA1 PHLPP1 PIANP PIERCE1 PIERCE2 PIEZO2 PIGZ PIK3IP1 PIK3R1 PIK3R3 PILRB PIM2 PITPNM2 PKD1 PKP2 PLA2G6 PLAAT3 PLAAT4 PLCD1 PLCD3 PLCD4 PLCE1 PLCXD1 PLD3 PLD6 PLEKHA4 PLEKHA7 PLEKHB1 PLEKHG1 PLEKHG2 PLEKHG4B PLEKHG5 PLEKHH2 PLEKHH3 PLEKHM1 PLPP1 PLPP6 PLPP7 PLPPR2 PLS3 PLTP PLXDC2 PLXNA3 PLXNA4 PLXNB1 PLXNB3 PLXND1 PNISR PNMA8A PNPLA2 PNRC1 PODXL2 POFUT2 POGLUT2 POLR2J2 POLR2J3 POMZP3 PON2 POPDC1 POU3F2 POU6F1 PPARGC1A PPFIA2 PPFIA3 PPFIBP2 PPIB PPIC PPM1E PPP1R12B PPP1R26 PPP1R3F PPP1R9A PPP2R2B PPP2R3B PPT2 PRDX4 PRICKLE1 PRICKLE2 PRKAR2B PROS1 PRPH PRR7 PRRT1 PRRT2 PRRT3 PRRX1 PRSS35 PRSS53 PRUNE2 PRXL2B PSD4 PSIP1 PTAR1 PTCH1 PTGFRN PTHLH PTK7 PTMS PTN PTPRB PTPRD PTPRJ PTPRR PTPRS PTTG1IP PYGB QTGAL RAB11FIP3 RAB11FIP4 RAB31 RAB36 RAB39B RAB40B RAB43 RAB4A RAB9A RAB9B RADX RALGAPA2 RALGDS RALGPS1 RAMP1 RAPGEF1 RARB RASA3 RASA4 RASA4B RASAL2 RASGRP3 RASL10B RASL11A RASSF2 RBL2 RBM24 RBM38 RBM47 RBP1 RBPMS2 RCAN2 RCOR2 RDH10 RDH5 RDX REC8 REEP1 REEP2 RELL2 REPIN1 RERE RFX5 RGL1 RGPD5 RGS12 RGS14 RGS2 RGS4 RGS7 RHBDD2 RHBDL1 RHBDL2 RHBDL3 RHOB RHOBTB1 RHOJ RHOT2 RHPN1 RHPN2 RIPOR2 RMDN2 RNASEL RNASET2 RND2 RNF112 RNF130 RNF14 RNF157 RNF175 RNF182 RNF19A RNF208 RNF217 RNF44 ROM1 RRAGB RRAGD RRM2B RSRP1 RTL5 RTL8C RUFY3 RUNX1 RXRA SALL1 SALL2 SALL4 SAMD11 SAMD14 SAMD5 SAPCD1 SAT1 SAT2 SBNO2 SCAMP5 SCARA3 SCARB1 SCD5 SCHIP1 SCN4B SCNN1A SCNN1D SCPEP1 SDK1 SDSL SEC31B SECISBP2L SEL1L3 SELENBP1 SELENOP SEMA3A SEMA3B SEMA3C SEMA3F SEMA4B SEMA4C SEMA6C SEMA6D SEPTIN3 SEPTIN4 SEPTIN5 SEPTIN9 SERINC1 SERINC5 SERPINI1 SESN3 SEZ6L2 SFI1 SFRP4 SGCE SH3BGR SH3BGRL SH3BP2 SH3PXD2B SH3YL1 SHC4 SHROOM1 SHROOM3 SHROOM4 SIAE SIDT2 SIX5 SLC12A4 SLC16A1 SLC16A4 SLC16A9 SLC18B1 SLC22A23 SLC25A18 SLC25A23 SLC25A25 SLC25A27 SLC25A29 SLC25A4 SLC26A11 SLC26A6 SLC27A1 SLC27A3 SLC29A4 SLC2A10 SLC2A12 SLC2A8 SLC33A2 SLC37A1 SLC37A3 SLC38A10 SLC40A1 SLC43A2 SLC45A1 SLC46A1 SLC46A3 SLC47A1 SLC48A1 SLC4A3 SLC4A8 SLC5A3 SLC66A3 SLC6A6 SLC9A5 SLC9D1 SLCO3A1 SLIT2 SLIT3 SMAD1 SMAD6 SMAD9 SMARCD3 SMIM14 SMIM19 SMIM30 SMKR1 SMO SMPD1 SMPDL3A SNN SNTA1 SNX10 SNX19 SNX21 SNX30 SOBP SOCS3 SOCS7 SORBS1 SORBS2 SORL1 SORT1 SOX13 SOX2 SOX4 SOX5 SOX9 SPACA6 SPACA9 SPATA13 SPATA6 SPDYE2 SPECC1 SPEF2 SPEG SPIN2B SPIRE2 SPON2 SPP1 SPRED3 SQSTM1 SRC SRCAP SRR SSBP2 SSH1 SSX2IP ST3GAL1 ST6GALNAC2 STAG3 STARD3 STAT2 STAT5A STAT5B STC1 STIM2 STK17A STK32A STK32C STK33 STK36 STK38L STMN3 STMP1 STOM STRBP SULF2 SUMF2 SUN2 SUSD1 SUSD4 SV2A SVIP SYBU SYNE1 SYNGAP1 SYNGR2 SYNPO SYT11 SYTL5 TAB2 TAGLN3 TANC1 TANC2 TBC1D16 TBC1D19 TBC1D3L TBX2 TBXAS1 TCEA3 TCEAL7 TCF3 TCF4 TCIM TCN2 TCP11L2 TDO2 TDRD7 TDRKH TDRP TET3 TEX9 TFEB TGFA TGFB1 TGFB3 TGFBR1 THBS3 THRA THSD1 TIAM1 TIAM2 TIGD7 TIMP2 TIPE3 TK2 TLE3 TLR4 TM4SF18 TM7SF2 TM7SF3 TMCC2 TMEFF2 TMEM106B TMEM107 TMEM117 TMEM121 TMEM130 TMEM140 TMEM150C TMEM160 TMEM161B TMEM164 TMEM17 TMEM170B TMEM198 TMEM200C TMEM220 TMEM229B TMEM231 TMEM255A TMEM38A TMEM45A TMEM50B TMEM59L TMEM64 TMEM8B TMEM91 TMEM94 TMOD1 TMOD2 TMSB4X TMT1A TMTC1 TMTC2 TMTC4 TMX4 TNFRSF19 TNFRSF25 TNFSF12 TNFSF13 TNIK TNRC6C TNS3 TNXB TOM1L2 TP53INP1 TP53INP2 TP73 TPD52 TPD52L1 TPPP3 TPST1 TRADD TRAPPC6A TRIB2 TRIM2 TRIM22 TRIM47 TRIM73 TRIM9 TRPS1 TSHZ2 TSPAN15 TSPAN2 TSPAN33 TSPAN9 TSPYL4 TTC13 TTLL1 TTLL3 TTYH3 TUB TUBA1A TUBB2B TUBB3 TUBB4A TUBG2 TULP4 TWIST1 TXNIP UBALD1 UBE2H UCN2 UFSP1 UGGT2 ULK1 ULK2 UNC13B UNC5C UNKL UPF3A UPK3BL1 UPK3BL2 UPP1 USP49 UST UTP14C VAMP5 VANGL2 VCAM1 VCAN VGLL4 VLDLR VMAC VSNL1 VSTM2L VWA5A VXN WBP2 WDR18 WDR19 WDR27 WDR31 WDR35 WDR90 WDR91 WFS1 WHRN WWC1 WWC3 WWTR1 YJEFN3 YPEL2 YPEL3 ZBED1 ZBED6 ZBTB10 ZBTB18 ZBTB43 ZBTB46 ZC3HAV1L ZC4H2 ZDBF2 ZDHHC1 ZDHHC14 ZDHHC21 ZDHHC9 ZFAND5 ZFHX4 ZFP3 ZFP36 ZFYVE28 ZHX2 ZIC1 ZIC4 ZIC5 ZIK1 ZMIZ1 ZNF117 ZNF132 ZNF140 ZNF229 ZNF253 ZNF266 ZNF302 ZNF347 ZNF354C ZNF382 ZNF415 ZNF425 ZNF436 ZNF439 ZNF461 ZNF462 ZNF471 ZNF491 ZNF493 ZNF501 ZNF502 ZNF506 ZNF512B ZNF513 ZNF528 ZNF529 ZNF577 ZNF582 ZNF585A ZNF585B ZNF596 ZNF605 ZNF608 ZNF610 ZNF626 ZNF630 ZNF649 ZNF667 ZNF671 ZNF677 ZNF680 ZNF69 ZNF713 ZNF736 ZNF737 ZNF74 ZNF775 ZNF783 ZNF793 ZNF814 ZNF844 ZNF853 ZNF862 ZNF879 ZNF880 ZNF91 ZNF92 ZNF93 ZNHIT1 ZSCAN16 ZSCAN18
